Paper: PMC11270533
Source: Rummagene, which extracts columns of genes from supplementary tables. Genes are given as human symbols even where the study used another organism, and not in the table's order.

Column: ac4c01201_si_001.pdf-35-Display_name
Genes (13): AUP1 DIS3 DTD1 EIF2B4 EXOSC10 MRPL9 MRPS16 MRPS2 MRRF NIT1 PUS1 QTRT2 SLC7A1

Column: ac4c01201_si_001.pdf-36-Unnamed_0
Genes (15): ABCF1 CARS2 DHX30 DPYSL4 ELP3 ERAL1 GDA GOLT1B HACL2 MFN2 MRPL32 PDF PFKL PRPSAP2 TATDN1

Column: ac4c01201_si_001.pdf-37-Unnamed_0
Genes (15): ABCF3 BCAT2 CAD DNAJC10 EIF2B5 ELAC2 EPRS1 GNL2 HSPA4L IARS1 LARS1 NAT10 PDCD11 PRMT3 TTC4

Column: ac4c01201_si_001.pdf-38-Unnamed_0
Genes (14): ACO1 AK4 CPSF2 DNAJC9 FAH HADHB MRPL44 MTHFD1 NUBP2 PYCR1 RPS13 SLC35B2 VARS1 YARS2

Column: ac4c01201_si_001.pdf-39-Unnamed_0
Genes (14): AARS2 ALDH7A1 CYRIB DNAJC3 FAHD1 FAHD2A GART NFKB1 NIT2 PDHX PRPSAP1 SUCLA2 SUCLG1 VKORC1

Column: ac4c01201_si_001.pdf-40-LRRC47
Genes (13): ASL CTPS1 CYB5R1 CYB5R3 EIF4A2 HSPA1B IARS2 KARS1 LONP1 MRPL39 OAT SHMT2 TSFM

Column: ac4c01201_si_001.pdf-41-Unnamed_0
Genes (12): ABCF2 ACLY CCT7 CPOX EIF5B IDH3G MRPL58 PDXK RARS1 RRM1 SDHA TRNT1

Column: ac4c01201_si_001.pdf-47-Display
Genes (15): ACAD9 CDK13 DHPS ERLEC1 FIS1 FKBP14 MLF2 PAF1 POLR2I PPIF PQBP1 SF3A2 TAB1 TRMT6 VPS18

Column: ac4c01201_si_001.pdf-48-Unnamed_2
Genes (15): CLPP CNOT2 CTSC H1-0 HARS2 KRT6B NEDD8 NMI NT5C PPP3R1 RAC2 SNX4 UBE3A VASP ZC3H14

Column: ac4c01201_si_001.pdf-49-Unnamed_1
Genes (15): ASF1B CCDC13 DNAJC8 KGD4 MCAM MNAT1 MOCOS MRPL15 NUP54 PIH1D1 PPIG PPM1F SMAD2 TOR1B TXNDC9

Column: ac4c01201_si_001.pdf-50-Unnamed_3
Genes (17): DDX19B GID8 GTF2E1 HEXA HIKESHI ISY1 LLPH MFAP1 MRPL17 NCOA5 NOB1 PELO PMM2 PPIL3 PTPN23 SPC25 THOC3

Column: ac4c01201_si_001.pdf-51-Unnamed_1
Genes (15): CD320 CHCHD4 CPSF4 CSRP2 FNTA FSTL1 GLB1 HIF1AN LSM1 MAPRE2 MFF NUP35 PIGS RAB8A ZNF622

Column: ac4c01201_si_001.pdf-52-ARL6IP4
Genes (14): ASAH1 AVL9 C10orf67 CHMP4A CRMP1 GLRX5 GTPBP6 HEXIM1 KRI1 MRFAP1 NCBP2 NEXN PLPBP THOC6

Column: ac4c01201_si_001.pdf-53-Unnamed_1
Genes (14): BICD2 DNMT1 GIT2 GNAI1 GYG1 NAA20 PLAUR PUS7 RPL36A SLC10A4 UBE2H UBE2V1 YTHDC1 ZNF326

Column: ac4c01201_si_001.pdf-54-Unnamed_1
Genes (17): CC2D1B COA6 CTR9 DPM3 ENAH EXOC8 NENF NRAS OCA2 RABL6 RBM15 RNF113A RNF2 SURF6 UBE2A UBL4A UFC1

Column: ac4c01201_si_001.pdf-55-Unnamed_1
Genes (16): AASS B4GALNT2 C9orf78 CARS1 DNAJC1 NUP58 POLE3 POMP RNF20 RTF1 SH3BGR STRN4 TCOF1 TDP2 TOE1 UBE2D1

Column: ac4c01201_si_001.pdf-56-SRPK2
Genes (14): AKAP8L CHMP1A CRELD2 CWC22 HYPK IFITM3 MRPL19 NDUFA2 NUMA1 PRPF40A RAB27A SZRD1 UBE2G1 UBFD1

Column: ac4c01201_si_001.pdf-57-Unnamed_1
Genes (16): ARFIP1 ATP2B1 CDK5 EIF4G1 FNBP1 IFI35 MACROH2A1 PGM3 PLEKHM1 PLRG1 POLE4 PRKCA PVR PWP1 RAB1A RAB34

Column: ac4c01201_si_001.pdf-58-Unnamed_1
Genes (15): ANKFY1 BRK1 CLNS1A CWC15 DYNLL2 ENY2 HMOX2 IRF3 LGALS8 NOP16 RPS15 TIMM8B TTN WDR18 YAP1

Column: ac4c01201_si_001.pdf-59-HDGFRP
Genes (15): ADK BCAS2 CCDC47 COPB2 DCTN3 DNAJB1 DNPH1 LRRC41 PLP2 RBBP4 TXLNA UBE2Q1 UBE2T UCHL3 VPS4B

Column: ac4c01201_si_001.pdf-60-Unnamed_1
Genes (14): AAMP AGFG1 ATOX1 CD2BP2 EXOSC1 LIN7C NUDCD2 PHPT1 PPIE SF3B4 SNX2 TRA2A VPS28 ZC3H18

Column: ac4c01201_si_001.pdf-61-ACIN1
Genes (14): ARF5 CAPZA2 CCAR1 DDX46 DYNLT1 EPN1 GGH HDGF HSPG2 MEPCE SLC29A1 SUGT1 WDR82 ZPR1

Column: ac4c01201_si_001.pdf-62-KDELC2
Genes (8): ACTN1 ARPC1B CBX5 EPS15L1 KPNA1 RNF213 RPAP3 TJP1
